Paper: PMC5090051
Gene lists read by software from the paper's tables and supplementary files (Rummagene). Names were converted to human gene symbols, whatever the organism studied; row order is not kept.

Column: main.nxml--Gene_category
Caption: real-time RT-PCR to be significantly altered by HtrA4, ten were up-regulated and three down-regulated (**Table 1**)  List of genes that were validated by real-time RT-PCR to be significantly affected by HtrA4Inflammatory ResponsePTGS2/COX2IL6IL1BAngiogenesis and Vaso-activitiesFGF2VEGFAPlatelet Activation and Cell AdhesionSERPINE1IL11Coagulation and ApoptosisMMP1THBD
Genes (8): VEGFA, IL1B, THBD, MMP1, FGF2, IL11, IL6, SERPINE1

Column: mmc1.docx-0-Gene_symbol
Genes (16): EDN1, OCLN, THBD, IL6, VEGFA, IL11, PTGS2, PTGIS, BCL2, ALOX5, MMP1, FGF2, CCL2, SERPINE1, THBS1, IL1B

Column: mmc1.docx-1-Gene_name
Genes (80): PTGIS, ADAM17, MMP9, FASLG, TYMP, HIF1A, FAS, TEK, MMP1, IL1B, VEGFA, PLAT, SELL, VCAM1, HMOX1, NPR1, IL11, ALOX5, TNFSF10, ENG, TNF, PTK2, IL7, EDN2, MMP2, BCL2, VWF, ICAM1, PDGFRA, THBD, IL6, FGF2, THBS1, SELPLG, ACE, CDH5, NOS3, EDN1, F3, CCL5, CASP3, TGFB1, EDNRA, BCL2L1, ITGB1, COL18A1, ITGAV, BAX, KLK3, CX3CL1, SOD1, FLT1, FGF1, TIMP1, PF4, FN1, AGTR1, PLAU, IL3, PGF, CFLAR, OCLN, NPPB, CASP1, SPHK1, F2R, ITGB3, KIT, ITGA5, CAV1, APOE, CALCA, PROCR, PECAM1, TFPI, SELE, SERPINE1, ANGPT1, PLG, ANXA5
